Gene lists read by software from the paper's tables and supplementary files (Rummagene). Names were converted to human gene symbols, whatever the organism studied; row order is not kept.

Genes (22): IL4, TNFSF10, IL10, IL13, CCL2, FGF2, IL9, IL17A, LIF, KITLG, CXCL10, IL5, HGF, IL7, IL15, IL3, IL6, CXCL9, CCL27, IL18, MIF, IL1RN
Column: ijms-21-06282.nxml--Cytokine
Caption: The correlation pattern between enzyme expression in tumor (Table 8) and noncancerous tumor-adjacent tissue (**Table 9**)  Association between relative expression of L-arginine/NO pathway enzymes in noncancerous tumor-adjacent tissue and circulating cytokines, chemokines, and growth factors as well as systemic concentrations of pathway metabolitesADMAFGF2G-CSFGM-CSFGROαHGFIL-3IL-4IL-5IL-6IL-7IL-8IL-9IL-13IL-15IL-16IL-18IL-2RαIFNα2IP-10LIFMCP-1MIP-1βRANTESSCGFβSDF-1αSCFTNFαTRAIL

Genes (17): KITLG, IL6, IL4, CXCL10, TNFSF10, IL5, IL7, IL3, CCL2, FGF2, IL13, LIF, IL15, CCL5, IL18, HGF, IL9
Column: ijms-21-06282.nxml--Unnamed_0

Paper: PMC7503331
